Gene lists read by software from the paper's tables and supplementary files (Rummagene). Names were converted to human gene symbols, whatever the organism studied; row order is not kept.

Genes (2425): A2ML1, A4GALT, AAAS, AAMDC, AARS2, AASDH, ABAT, ABCA10, ABCA13, ABCA2, ABCA3, ABCA7, ABCC11, ABCC4, ABCC5, ABCC6, ABCD4, ABHD1, ABHD10, ABHD11, ABHD14A, ABHD17A, ABR, ABRA, ABT1, ABTB3, ACACA, ACACB, ACAD9, ACADS, ACAN, ACAT2, ACER1, ACIN1, ACO2, ACOT4, ACP4, ACSF3, ACSL1, ACTL7A, ACTL7B, ACTL8, ACTN1, ACTRT2, ACVR1, ADA2, ADAM11, ADAM15, ADAM21, ADAM32, ADAMTS10, ADAMTS13, ADAMTS17, ADAMTS2, ADAMTS4, ADAMTS7, ADAMTS8, ADAMTSL1, ADAMTSL3, ADARB1, ADCK5, ADCY10, ADCY6, ADCY7, ADCY9, ADGB, ADGRA1, ADGRB1, ADGRB2, ADGRD1, ADGRE1, ADGRE2, ADGRE3, ADGRF3, ADGRG1, ADGRG4, ADGRG5, ADGRV1, ADNP2, ADRB2, ADRM1, ADSS1, AEN, AFP, AGAP2, AGFG2, AGMAT, AGPAT5, AGT, AHDC1, AHNAK2, AHSG, AIF1L, AIP, AJAP1, AKAP11, AKAP12, AKAP13, AKAP5, AKAP6, AKR1C3, ALDH16A1, ALDH1B1, ALDH3A1, ALDH3B2, ALDH4A1, ALG1, ALMS1, ALOX15B, ALPK2, ALPK3, ALPP, AMACR, ANGEL2, ANK1, ANK2, ANKK1, ANKLE1, ANKLE2, ANKMY1, ANKRD18B, ANKRD24, ANKRD27, ANKRD30B, ANKRD31, ANKRD33, ANKRD35, ANKRD52, ANKRD53, ANKRD6, ANKRD62, ANKS1B, ANLN, ANO1, ANO7, ANO8, ANXA9, APBA3, APBB3, APC, APCDD1, APIP, APOBEC1, APOBEC3H, APOBR, APOL1, APOL5, AQP7, ARAP1, ARAP3, ARC, ARFGAP2, ARFGAP3, ARFGEF3, ARFRP1, ARHGAP17, ARHGAP22, ARHGAP23, ARHGAP24, ARHGAP26, ARHGAP30, ARHGAP31, ARHGAP39, ARHGAP45, ARHGEF10, ARHGEF10L, ARHGEF11, ARHGEF16, ARHGEF19, ARHGEF26, ARHGEF3, ARHGEF37, ARID3A, ARID3B, ARL10, ARL14, ARL5C, ARMC5, ARPC1B, ARSD, ARSF, ARSH, ARSL, ART5, ARVCF, ASAP2, ASB2, ASB6, ASNSD1, ASPRV1, ASTL, ASTN1, ASTN2, ATF7IP, ATF7IP2, ATG2A, ATG2B, ATMIN, ATOH1, ATOSB, ATP10A, ATP12A, ATP13A2, ATP1A4, ATP2A3, ATP2B2, ATP2C2, ATP4B, ATP6V0B, ATP6V1B1, ATP8B2, ATXN1L, AURKC, AVPI1, AXIN1, AXL, AZU1, B3GLCT, B3GNT4, B3GNT8, B4GALNT2, B4GALNT4, B4GALT3, BAG3, BAIAP3, BANP, BBS2, BBS4, BCAM, BCKDHA, BCL11A, BCL2A1, BCL2L13, BCL2L15, BCOR, BCR, BDP1, BEGAIN, BEND5, BEST1, BGN, BHLHE40, BICRA, BIRC5, BLK, BLNK, BMP2, BOC, BPI, BPIFB4, BRAT1, BRCA2, BRDT, BRICD5, BSG, BSN, BSND, BST2, BTBD8, BTN1A1, C10orf67, C10orf71, C11orf42, C11orf68, C12orf43, C12orf60, C12orf71, C16orf46, C17orf58, C19orf53, C19orf73, C1GALT1C1, C1QA, C1orf159, C1orf174, C20orf96, C21orf58, C22orf42, C2CD2, C2orf81, C3, C3orf18, C4orf33, C4orf50, C5AR1, C5orf47, C6orf141, C7orf57, C8G, C8orf48, C9orf50, CA14, CA6, CABLES2, CACNA1A, CACNA1B, CACNA1D, CACNA1E, CACNA1G, CACNA1H, CACNA1S, CACNB3, CADM3, CALCA, CALML5, CAMTA1, CAND2, CAPN10, CAPN14, CAPN15, CARD10, CARD9, CASKIN2, CASP10, CASP9, CASQ2, CASZ1, CATIP, CATSPER1, CBFA2T2, CBR1, CBR3, CBX8, CCDC102A, CCDC107, CCDC110, CCDC116, CCDC136, CCDC154, CCDC157, CCDC17, CCDC170, CCDC18, CCDC3, CCDC30, CCDC33, CCDC40, CCDC51, CCDC57, CCDC6, CCDC61, CCDC63, CCDC66, CCDC86, CCDC88C, CCDC9, CCDC91, CCKAR, CCL25, CCM2, CCN2, CCNT2, CCP110, CCT2, CCT5, CCT6B, CCT8L2, CD151, CD2, CD276, CD300E, CD300LF, CD300LG, CD33, CD4, CD6, CD8B, CD93, CDC123, CDC27, CDC42BPG, CDC42EP1, CDC5L, CDCP1, CDCP2, CDH11, CDH23, CDH24, CDH3, CDH4, CDHR1, CDHR2, CDHR4, CDHR5, CDIN1, CDK12, CDK13, CDK18, CDK5RAP1, CDKN2A, CDT1, CEACAM16, CEACAM18, CELA3A, CELF4, CELSR2, CEMIP, CENPF, CEP126, CEP128, CEP164, CEP250, CEP290, CEP295, CEP350, CEP55, CEP72, CEP78, CEP85, CERCAM, CERS3, CFAP46, CFAP69, CFHR3, CFHR5, CFTR, CGNL1, CHAT, CHD1, CHD1L, CHDH, CHGB, CHID1, CHST12, CHST5, CIC, CIDEA, CIDEC, CIITA, CILP, CILP2, CIMIP2C, CIMIP6, CINP, CIROZ, CITED1, CKB, CLDN10, CLDN24, CLEC10A, CLEC1A, CLEC3B, CLEC6A, CLIP1, CLMP, CLPTM1, CMKLR2, CNN2, CNNM1, CNNM2, CNOT6, CNPPD1, CNR2, CNTLN, CNTRL, CNTROB, COASY, COG4, COG6, COL15A1, COL17A1, COL18A1, COL1A1, COL20A1, COL24A1, COL26A1, COL27A1, COL2A1, COL4A2, COL5A3, COL6A2, COL6A3, COL6A5, COL7A1, COLEC12, COMT, COPS7A, COQ5, CORO1A, CORT, CPA4, CPAMD8, CPEB1, CPEB3, CPNE5, CPOX, CPPED1, CPSF4, CPSF7, CPXCR1, CPXM2, CPZ, CR2, CRABP1, CRACD, CRB2, CRB3, CRISPLD2, CRNKL1, CRTAM, CRTC3, CRYBB3, CRYBG3, CRYGB, CRYGD, CRYM, CSF1, CSF3, CSPG4, CSRNP1, CST2, CST3, CSTPP1, CTBP2, CTC1, CTDNEP1, CTDP1, CTDSP1, CTSB, CTSH, CTU2, CUEDC1, CUL9, CUX1, CUX2, CWH43, CXCL16, CXXC1, CXorf58, CYBA, CYBC1, CYBRD1, CYFIP1, CYP20A1, CYP2A6, CYP2D6, CYP2J2, CYP4V2, CYSLTR1, CYTH3, DAAM1, DACT2, DAW1, DBI, DBN1, DCANP1, DCHS2, DCPS, DCSTAMP, DDB2, DDHD1, DDI1, DDX51, DDX56, DDX60L, DENND1A, DENND1C, DENND2A, DENND2B, DENND4C, DEPDC5, DEPTOR, DEUP1, DFFB, DGCR6, DGKE, DGLUCY, DHCR7, DHDH, DHX37, DHX57, DIDO1, DIP2C, DKC1, DKK1, DLC1, DLG5, DLGAP2, DLK1, DLX2, DMAC2, DMKN, DMRTB1, DMXL2, DNAAF1, DNAAF4, DNAAF5, DNAAF8, DNAH11, DNAH12, DNAH14, DNAH17, DNAH2, DNAH3, DNAH9, DNAI2, DNAI7, DNAJA1, DNAJB5, DNAJC11, DNAJC30, DNAJC6, DNHD1, DNM1, DNMT1, DNPEP, DOC2B, DOCK1, DOCK5, DOCK6, DOK7, DOP1B, DPYSL4, DRC2, DRC4, DRD3, DSEL, DSG4, DSP, DSPP, DST, DTL, DTNBP1, DUSP5, DYDC2, DYNC2H1, DYNC2I1, DYNC2I2, DYSF, EARS2, EBF2, EBLN2, ECE2, ECHDC3, EDA2R, EDAR, EDDM3A, EEF1D, EEIG1, EFCAB13, EFCC1, EFEMP2, EFR3B, EHBP1L1, EHD1, EIF1AX, EIF2AK4, EIF3G, EIF4G1, EIF5B, ELAPOR1, ELAVL3, ELF3, ELOA, ELSPBP1, EMILIN2, EN2, ENPEP, ENPP3, ENTPD8, ENTR1, ENTREP2, EP400, EPB41L1, EPB41L4B, EPCAM, EPHA1, EPHA2, EPHB2, EPHB4, EPN3, EPPK1, EPX, ERAL1, ERCC5, ERI2, ERN1, ESPL1, ESYT2, ETAA1, ETFB, ETV7, EVC, EVC2, EVPL, EXD1, EXD3, EXO1, EXOC3, EXOC3L2, EXOC4, EXOSC2, F10, F2RL1, FA2H, FAAP100, FAAP24, FABP6, FAH, FAM13B, FAM149A, FAM151A, FAM161B, FAM167A, FAM170B, FAM180B, FAM181A, FAM186B, FAM187B, FAM193B, FANCE, FANCI, FANK1, FARP2, FASN, FASTKD5, FAT2, FAT3, FAT4, FBLIM1, FBLN2, FBN3, FBRSL1, FBXO16, FBXO39, FBXO44, FCAR, FCGBP, FCHSD1, FCRLA, FERMT1, FES, FETUB, FGF18, FGF21, FGFBP2, FGFR3, FHAD1, FHDC1, FHOD3, FIP1L1, FIRRM, FKTN, FLRT1, FLT4, FMN2, FN1, FN3K, FNDC1, FNDC11, FNDC8, FOXA1, FOXB1, FOXD4, FOXE1, FREM2, FREM3, FRMD1, FRMD6, FRRS1, FRS2, FSD1, FSIP2, FSTL4, FURIN, FUT2, FUT3, FZD5, GAA, GAB4, GAK, GAL3ST3, GALNT17, GALNT18, GALNT8, GALNT9, GALR1, GAREM2, GARIN1A, GARIN4, GARIN5B, GARRE1, GASK1A, GATA2, GATA5, GATD1, GATD3, GBF1, GCAT, GCDH, GCN1, GDF15, GDPD5, GEMIN4, GEMIN5, GFAP, GFER, GGA2, GGCT, GHSR, GIGYF1, GIMAP2, GJA3, GJA4, GJB7, GJD2, GLB1, GLB1L3, GLI1, GLI2, GLRA2, GLTPD2, GLYR1, GMEB2, GMPPA, GNB1L, GNB3, GNG11, GNG8, GNLY, GOLGA4, GOLGA5, GOSR2, GOT2, GP6, GPATCH1, GPC1, GPC2, GPER1, GPLD1, GPNMB, GPR101, GPR108, GPR142, GPR146, GPR148, GPR149, GPR153, GPR162, GPR173, GPR174, GPR19, GPR35, GPR37, GPR85, GPRIN2, GPS1, GPSM1, GRAMD4, GREB1, GREB1L, GRIK4, GRIN1, GRIN3B, GRK4, GRM3, GRM6, GRM7, GRWD1, GSAP, GSDMA, GSE1, GSTZ1, GSX2, GTPBP2, GTPBP3, GUCA1B, GUCY2D, GUK1, GYG2, GZMA, H1-7, H2BW2, HABP2, HACL2, HAGH, HAP1, HAPLN3, HAS3, HASPIN, HCFC1, HCN4, HDAC10, HEG1, HELB, HEMK2, HEXD, HHAT, HHATL, HIBCH, HIF3A, HIVEP3, HK1, HLA-B, HLA-DQB1, HLX, HMBS, HMGCL, HMGN4, HMMR, HNF1A, HNRNPF, HOXA7, HOXA9, HOXB3, HOXD12, HPCAL4, HPS1, HRH1, HS3ST1, HS3ST6, HSBP1L1, HSD3B1, HSP90AB1, HSPB7, HSPG2, HTR1A, HTT, HUWE1, HYKK, IBSP, IBTK, ICAM1, ICE1, ICOSLG, IDI2, IFIT2, IFNK, IFNL2, IFT54, IGDCC4, IGFBP2, IGFN1, IGHMBP2, IGSF1, IGSF10, IGSF5, IGSF9B, IHO1, IKBKE, IL10RA, IL16, IL17RE, IL1RN, IL33R, IL4R, ING1, INMT, INPP5A, INPP5E, INPP5J, INS-IGF2, INSL4, INSYN1, INTS1, INTS9, INVS, IPO7, IQCN, IQGAP2, IQGAP3, IQSEC1, IRAG1, IRAK1, IRAK2, IRF1, IRF6, ISG15, ISG20, ISL1, ISM2, ITGA11, ITGA4, ITGA9, ITGAX, ITGB2, ITIH5, ITM2C, ITPRID1, ITPRIPL1, IYD, IZUMO2, JAG1, JAKMIP3, JARID2, JMJD4, JMJD7-PLA2G4B, JSRP1, KANK1, KANK4, KATNAL2, KATNB1, KATNIP, KCNE4, KCNF1, KCNG1, KCNG4, KCNJ12, KCNJ2, KCNK10, KCNK15, KCNN2, KCNN3, KCNV2, KCTD14, KCTD20, KCTD3, KDELR2, KDM2B, KDM4B, KDM4C, KDM5B, KEAP1, KHDC3L, KHDRBS2, KHK, KIAA0586, KIAA1217, KIAA1328, KIAA1614, KIAA1755, KIF19, KIF1A, KIF1C, KIF20B, KIF22, KIF25, KIF2B, KIF2C, KIF7, KIFBP, KIRREL3, KLF16, KLF17, KLHDC7A, KLHL17, KLHL25, KLHL33, KLHL40, KLHL7, KLK10, KLK14, KLK7, KLK9, KNL1, KPNA7, KRABD3, KREMEN1, KRI1, KRT12, KRT2, KRT32, KRT35, KRT36, KRT37, KRT38, KRT5, KRT71, KRT77, KRT83, KRT84, KRTAP1-4, KRTAP12-4, KRTAP24-1, KRTAP4-2, KRTAP5-10, KRTAP5-4, KRTAP9-1, KSR1, KSR2, KXD1, KY, KYNU, L1TD1, LAD1, LAMA2, LAMA3, LAMA5, LAMB2, LAMB3, LAMB4, LAMC3, LAMP5, LARGE1, LARP6, LASP1, LATS2, LBX2, LCN12, LCN15, LCN8, LCT, LDLR, LDLRAP1, LENG9, LEPROTL1, LGALS3, LGMN, LGR6, LHB, LHPP, LIAT1, LIG1, LIG4, LILRA4, LIMD1, LIMK2, LINS1, LITAF, LMAN1L, LMBR1, LMF1, LMF2, LMNA, LMNTD2, LMO2, LMO7, LMTK2, LMX1B, LONP1, LOXL2, LRFN2, LRIT2, LRP1, LRP2, LRP3, LRP8, LRR1, LRRC27, LRRC43, LRRC46, LRRC52, LRRC56, LRRC8E, LRRIQ4, LRRK1, LRRN1, LRRN2, LRRN4, LRSAM1, LRTM3, LSG1, LSM3, LSR, LTBP4, LTF, LTK, LXN, LY6D, LY9, LY96, LYNX1, LYPD2, LYPD5, MACF1, MAD2L1BP, MADCAM1, MAF1, MAG, MAGEA10, MAGEA11, MAGEB18, MAGEC3, MAGEF1, MAK16, MAMDC4, MAML1, MAML2, MAML3, MAMLD1, MAN1A1, MAN2B2, MAP10, MAP1B, MAP1LC3B2, MAP2K2, MAP3K19, MAP3K4, MAP7D1, MAPK8IP3, MAPKBP1, MARCHF2, MARCHF4, MARCHF7, MARVELD3, MAT1A, MATCAP1, MBD3L1, MBOAT1, MBTPS1, MCC, MCF2L, MCM3AP, MCM5, MCMBP, MCOLN2, MDGA1, MDN1, MED12, MEFV, MEGF11, MELK, MEN1, MEP1A, MEPCE, METTL22, METTL2A, METTL4, MEX3C, MFHAS1, MFSD6L, MGAM, MGAT5B, MGME1, MIA2, MIA3, MIB2, MICAL2, MIDEAS, MIEF2, MINAR1, MINDY1, MINK1, MLKL, MLST8, MMP14, MMP17, MMP19, MMP25, MMP27, MMP9, MMRN2, MMS19, MOB3C, MOCOS, MOCS3, MON1A, MORN4, MPHOSPH10, MPHOSPH8, MPND, MPP2, MPP3, MPPE1, MPPED1, MRC2, MRGPRE, MRGPRX2, MRM3, MRNIP, MROH6, MROH7, MRPL23, MRPL28, MRPL9, MRPS10, MRPS9, MS4A15, MSANTD3, MSGN1, MSH3, MST1, MST1R, MSX2, MT4, MTCL1, MTG2, MTHFD1, MTMR4, MTNAP1, MTOR, MTR, MTRF1L, MTRR, MUC16, MUC2, MUC20, MUC4, MUC5B, MVD, MYBPC2, MYH13, MYH14, MYH3, MYH7, MYH7B, MYLK2, MYMK, MYO16, MYO18B, MYO1C, MYO7B, MYO9B, MYOM2, MYOM3, MYOZ3, MYPN, MYRF, MYRIP, MYT1L, N4BP3, NAA38, NAA60, NACAD, NAGA, NAGPA, NAP1L5, NAPRT, NARF, NASP, NAT2, NAV2, NAXE, NBEAL2, NCAN, NCAPD2, NCOR2, NCR1, NDC80, NDEL1, NDUFA11, NEB, NECAB3, NECTIN1, NEFM, NEO1, NEUROG2, NFATC1, NFKB2, NHERF4, NIBAN1, NIBAN2, NID2, NIPAL4, NISCH, NKAIN4, NKTR, NKX2-8, NLGN1, NLRC4, NLRC5, NLRP13, NLRP2, NLRP3, NLRP4, NLRP5, NLRP6, NLRP7, NLRP8, NLRP9, NLRX1, NMRAL1, NMT1, NMT2, NMUR2, NOA1, NOBOX, NOC2L, NOD1, NOD2, NOLC1, NOP14, NOP53, NOP56, NOS2, NPC1, NPC1L1, NPHS1, NPSR1, NPTX1, NPY, NQO2, NR1H3, NR1I2, NRCAM, NRK, NRP2, NSD1, NSUN4, NTMT2, NTN1, NTRK2, NUAK2, NUB1, NUDT12, NUDT16, NUDT22, NUMA1, NUP153, NUP155, NUP160, NUP210, NUP214, NUP43, NWD1, NYAP1, OAF, OAS1, OASL, OBSCN, OBSL1, OCA2, ODAD1, ODF1, ODF2, ODF4, OGFOD2, OLFM1, OMA1, OPLAH, OPN1LW, OPN4, OPTN, OR10A6, OR10AG1, OR10G3, OR10S1, OR10X1, OR11L1, OR13G1, OR13H1, OR14A16, OR1B1, OR1C1, OR1I1, OR1L8, OR1M1, OR1N1, OR1N2, OR2B11, OR2C1, OR2D2, OR2K2, OR2S2, OR2Y1, OR4A5, OR4C11, OR4C16, OR4K1, OR4K14, OR4K2, OR4X1, OR51B2, OR51B5, OR51F1, OR51I1, OR51V1, OR52B4, OR52E2, OR52R1, OR56A4, OR5B17, OR5B2, OR5B3, OR5F1, OR5H14, OR5I1, OR5M10, OR5M11, OR5M3, OR5T1, OR5T2, OR5W2, OR6C70, OR6K6, OR6N1, OR6S1, OR6Y1, OR7A17, OR7G1, OR7G3, OR8B4, OR8D1, OR8U3, ORAI1, OSBP2, OSBPL11, OSCAR, OTOGL, OTOP1, OTOP3, OTUD6B, OVGP1, OXA1L, OXER1, P2RX2, P2RY13, P2RY2, P2RY4, PADI4, PAG1, PAIP2B, PALD1, PALM, PAPLN, PAQR6, PAQR9, PARP10, PARP4, PARVA, PARVG, PASD1, PASK, PATL2, PATZ1, PAX2, PAXIP1, PBXIP1, PCARE, PCBP3, PCDH1, PCDH12, PCDHAC1, PCDHAC2, PCDHB16, PCDHB4, PCDHB5, PCDHB6, PCDHB8, PCDHGA8, PCDHGB1, PCDHGB4, PCDHGC3, PCDHGC4, PCNT, PCNX1, PCNX3, PCSK6, PCSK7, PCSK9, PCTP, PDE2A, PDE6A, PDE6C, PDE9A, PDGFA, PDHA1, PDHX, PDIA2, PDLIM2, PDLIM3, PDLIM4, PDZD2, PDZRN4, PEAR1, PELO, PER1, PEX10, PEX11G, PFAS, PFKL, PFKP, PGAM5, PGAP6, PGBD3, PGLS, PGLYRP2, PGM5, PHACTR4, PHC1, PHETA2, PHKG1, PHRF1, PHTF2, PHYHIP, PIEZO1, PIEZO2, PIGB, PIGC, PIGF, PIGR, PIGZ, PIH1D1, PIK3AP1, PIK3CD, PIK3CG, PIK3R2, PIKFYVE, PILRB, PIM1, PIP4K2B, PIP5KL1, PITRM1, PITX1, PKD1, PKD1L2, PKMYT1, PKNOX1, PKP1, PLA2G3, PLA2G4A, PLA2G4D, PLA2G6, PLAGL1, PLAT, PLCB3, PLEC, PLEKHA5, PLEKHG1, PLEKHG2, PLEKHG6, PLEKHG7, PLEKHH2, PLIN1, PLIN3, PLIN4, PLK2, PLOD2, PLPP4, PLPP7, PLSCR3, PLXNA1, PLXNA4, PLXNB1, PLXNB2, PLXNB3, PLXNC1, PLXND1, PMF1, PML, PMS2, PNLIPRP3, PNMA8A, PNN, PNO1, PNPLA2, PNPLA7, POLD1, POLE, POLH, POLQ, POLR1E, POLR2E, POLR3B, POM121L12, POR, PPAN-P2RY11, PPARGC1B, PPFIA1, PPFIA3, PPFIA4, PPFIBP2, PPL, PPP1R14B, PPP1R21, PPP1R26, PPP1R36, PPP1R3A, PPP1R3G, PPP5C, PPP6C, PPP6R2, PPRC1, PRAME, PRCC, PRDM8, PRELP, PRF1, PRG2, PRICKLE2, PRICKLE4, PRIMA1, PRKAR1B, PRKCB, PRKCG, PRMT2, PRMT2IP, PRMT7, PRNP, PROC, PRODH, PROKR2, PROZ, PRPF19, PRPF8, PRPH2, PRR23A, PRR30, PRR5L, PRRC2B, PRRG2, PRRG3, PRRT4, PRSS38, PRSS57, PRUNE1, PRUNE2, PRX, PSAPL1, PSEN2, PSMA4, PSMC6, PSMD12, PSMD5, PSMD8, PSPH, PTCH1, PTCH2, PTDSS2, PTGDS, PTH2R, PTK2B, PTPN12, PTPN21, PTPN23, PTPN5, PTPRF, PTPRN2, PTPRS, PTPRU, PTX4, PUDP, PUM1, PVRIG, PWWP2B, PXDNL, PXYLP1, PYROXD1, PYY, QSOX1, QSOX2, R3HCC1, R3HCC1L, RAB11FIP3, RAB38, RABEP1, RABL6, RAD18, RAD21L1, RAD50, RAI1, RAMP1, RAPGEF1, RAPGEF3, RARA, RASA3, RASGRF2, RASL12, RASSF7, RAVER1, RBBP6, RBM15, RBM20, RBM27, RBM28, RBM33, RBM34, RBM47, RBM48, RBMS2, RBMXL2, RBMXL3, RCBTB1, RECK, REM1, REP15, RERE, RESF1, REST, RET, REXO1, RFWD3, RFX5, RFX8, RGL3, RGMA, RGS3, RHBDF2, RHO, RHOD, RHPN2, RIBC2, RIF1, RILPL1, RIPK4, RIPOR3, RIT1, RMI1, RNASET2, RNF123, RNF213, RNF40, ROBO4, ROR1, ROR2, RP1L1, RPGRIP1, RPH3AL, RPP38, RPS16, RPS2, RPS20, RPS23, RPS25, RPS26, RPS4X, RPS5, RPS6, RPS6KA1, RPS6KA2, RPS6KC1, RPTOR, RRAS, RREB1, RRM1, RRP12, RRP7A, RSAD1, RSF1, RSL24D1, RTL1, RTL8B, RTP1, RTP2, RTP4, RUFY1, RUFY4, RUSC2, RYR1, RYR3, S100Z, SACS, SALL2, SALL3, SALL4, SAMD15, SAMD5, SARDH, SARM1, SAXO1, SAXO4, SAXO5, SBNO2, SBSPON, SCAI, SCAP, SCARF1, SCN10A, SCN5A, SCNN1B, SCNN1G, SCRIB, SCUBE2, SDCCAG8, SDHB, SDK1, SDK2, SDR39U1, SEC14L4, SEC14L5, SEC14L6, SEC16A, SEMA4B, SEMA5A, SEMA6C, SEMA7A, SENP5, SERPINA4, SERPINA7, SERPINB2, SERPINB8, SERPINB9, SERPINF1, SERPING1, SERTAD3, SETD1B, SETDB2, SEZ6L, SF3B2, SFI1, SFRP2, SFTPC, SFXN4, SGCZ, SGO2, SH2B1, SH2D2A, SH2D7, SH3BP2, SH3BP4, SH3RF2, SH3TC1, SH3TC2, SHD, SHISAL1, SHMT1, SHROOM3, SIGIRR, SIGLEC11, SIGLEC16, SIM2, SIRAL2, SIX5, SIX6, SKIL, SLC12A5, SLC12A8, SLC13A3, SLC13A4, SLC15A3, SLC15A4, SLC16A3, SLC18A3, SLC19A1, SLC1A7, SLC22A12, SLC22A15, SLC22A16, SLC22A7, SLC24A4, SLC25A10, SLC25A19, SLC26A1, SLC27A2, SLC28A1, SLC2A4, SLC2A4RG, SLC2A8, SLC30A9, SLC34A2, SLC35C1, SLC35G2, SLC35G6, SLC36A3, SLC38A12, SLC38A2, SLC38A8, SLC39A12, SLC39A13, SLC41A3, SLC45A4, SLC4A3, SLC52A1, SLC52A3, SLC5A11, SLC5A6, SLC7A3, SLC7A7, SLC9A4, SLC9A8, SLCO1C1, SLCO2A1, SLCO2B1, SLCO4A1, SLF2, SLFN12L, SLFNL1, SLIT1, SLIT3, SLITRK2, SLK, SLX9, SMARCA4, SMARCA5, SMC4, SMG6, SMG8, SMOX, SMR3B, SMTN, SMTNL1, SMTNL2, SMYD3, SMYD4, SNAI1, SNAI3, SNAPC4, SNED1, SNN, SNX19, SNX29, SNX7, SNX8, SOCS6, SOHLH1, SOX1, SOX21, SOX9, SP2, SPAG1, SPANXN1, SPATA13, SPATA2, SPATA31E1, SPATA31G1, SPATA33, SPATC1, SPECC1, SPECC1L, SPEG, SPESP1, SPG7, SPMIP8, SPRYD4, SPTA1, SPTAN1, SPTB, SPTBN4, SPTBN5, SQSTM1, SRA1, SRARP, SRP72, SRPK1, SRRM2, SRRM4, SRRT, SRSF2, SSC5D, SSH1, SSTR5, ST14, ST6GAL2, ST8SIA4, STAP2, STARD13, STEAP3, STK10, STK17A, STK33, STOML1, STOX2, STPG3, STX16, STXBP2, SULT2B1, SUN1, SUPT5H, SUSD5, SV2C, SVEP1, SVIL, SWAP70, SYK, SYNDIG1L, SYNE1, SYNE2, SYNE3, SYNE4, SYNGR4, SYNJ2, SYNM, SYT11, SYT15, SYT3, SYT8, SYTL1, SYTL3, TACC2, TACC3, TAF1B, TAF1C, TAF3, TAF4B, TAGLN, TAL1, TAMM41, TANC1, TAS1R2, TAS2R8, TASL, TASOR, TBC1D25, TBC1D8, TBCD, TBL3, TBX2, TBX4, TBX6, TCAP, TCF20, TCF25, TECPR2, TECTA, TEDC1, TEKT3, TELO2, TENT5D, TES, TESK1, TET1, TEX55, TFB1M, TFEB, TFIP11, TGFBR3, TGFBRAP1, TGM6, TH, THAP10, THAP4, THEMIS2, THRAP3, THSD7B, THUMPD3, TIAM2, TIGD2, TIMELESS, TIRAP, TJAP1, TJP2, TJP3, TK1, TKFC, TLE4, TLR3, TLR8, TLR9, TMA16, TMC3, TMC4, TMC6, TMC8, TMCO4, TMCO6, TMED10, TMED2, TMEM108, TMEM128, TMEM132A, TMEM132C, TMEM132D, TMEM143, TMEM177, TMEM181, TMEM184A, TMEM198, TMEM25, TMEM270, TMEM38B, TMEM44, TMEM61, TMEM86B, TMEM9, TMEM91, TMEM94, TMIGD2, TMPRSS13, TMPRSS3, TMPRSS5, TMPRSS6, TMPRSS9, TMUB2, TNFAIP3, TNFRSF10D, TNFRSF11A, TNFRSF13B, TNFRSF17, TNFRSF19, TNFRSF1A, TNFRSF1B, TNFSF12, TNFSF14, TNIP2, TNK1, TNKS, TNN, TNRC18, TOB1, TOGARAM2, TONSL, TOP1MT, TOP6BL, TOPAZ1, TOPORS, TOR3A, TP53, TP53BP1, TP73, TPCN2, TPD52L3, TPO, TPPP, TPSG1, TRAF7, TRAFD1, TRAK1, TRAP1, TRAPPC12, TRAPPC9, TRDN, TREX1, TRH, TRIM2, TRIM22, TRIM3, TRIM34, TRIM51, TRIM56, TRIM66, TRIM69, TRIM72, TRIO, TRIOBP, TRIP10, TRIT1, TRMO, TRMT61A, TRNAU1AP, TRPM3, TRPM4, TRPV1, TRRAP, TSC2, TSC22D1, TSEN15, TSHZ1, TSPAN11, TSPAN32, TSPYL5, TSSC4, TTC27, TTC3, TTC39A, TTF2, TTI2, TTLL1, TTLL3, TTLL4, TTLL8, TTLL9, TTN, TTYH2, TUBGCP3, TUBGCP6, TULP1, TULP2, TULP4, TUSC1, TXNDC15, TXNDC2, TXNRD2, TYK2, TYW2, UBA2, UBASH3A, UBQLN3, UBR7, UBXN6, UCK1, UCMA, UCN3, UCP2, UFSP1, UHRF1, ULK1, ULK3, ULK4, UMODL1, UNC13A, UNC13D, UNKL, UPK3A, URB1, URGCP, USE1, USHBP1, USO1, USP10, USP17L2, USP20, USP26, USP29, USP33, USP36, USP44, USP45, USP48, USP49, UVSSA, VASH2, VAV2, VCAN, VCF1, VCL, VEZT, VMA12, VNN1, VPS50, VPS53, VPS9D1, VSIG10L, VWA3B, VWA5B1, VWF, WDFY4, WDR1, WDR25, WDR36, WDR38, WDR43, WDR62, WDR86, WDR87, WDR91, WDR93, WHRN, WIPF1, WNK1, WNK2, WNT10B, WWC1, XIRP1, XIRP2, XKR9, XPC, XRCC1, XRCC6, XYLT2, YIF1B, YWHAB, ZAN, ZBED4, ZBTB38, ZBTB40, ZBTB46, ZBTB49, ZC3H12D, ZC3H15, ZC3H3, ZC3HAV1, ZCCHC14, ZCCHC3, ZEB1, ZFAND5, ZFAT, ZFHX3, ZFP36L2, ZFP41, ZFP62, ZFPM1, ZFR2, ZFYVE16, ZFYVE26, ZFYVE28, ZGPAT, ZHX2, ZMYM1, ZMYM5, ZNF10, ZNF100, ZNF107, ZNF138, ZNF141, ZNF142, ZNF143, ZNF16, ZNF181, ZNF185, ZNF205, ZNF208, ZNF214, ZNF215, ZNF227, ZNF229, ZNF239, ZNF280A, ZNF283, ZNF292, ZNF319, ZNF324, ZNF354C, ZNF358, ZNF382, ZNF384, ZNF407, ZNF41, ZNF423, ZNF454, ZNF469, ZNF480, ZNF497, ZNF500, ZNF512B, ZNF530, ZNF532, ZNF534, ZNF536, ZNF543, ZNF567, ZNF568, ZNF57, ZNF574, ZNF579, ZNF598, ZNF606, ZNF607, ZNF608, ZNF623, ZNF627, ZNF639, ZNF667, ZNF668, ZNF671, ZNF681, ZNF687, ZNF695, ZNF697, ZNF7, ZNF701, ZNF71, ZNF713, ZNF714, ZNF716, ZNF737, ZNF74, ZNF774, ZNF777, ZNF778, ZNF8, ZNF804A, ZNF83, ZNF830, ZNF831, ZNF835, ZNF860, ZNF862, ZNF880, ZNHIT2, ZNRF4, ZP3, ZSCAN18, ZSCAN5C, ZXDC, ZZEF1
Column: pone.0101412.s007.xls-Kidney-Unnamed_3
Caption: at a depth of 20 reads per SNV (all these SNVs are supplied in **file S1**)  Tables containing all tissue-specific SNVs from individual C.(XLS)  Click here for additional data file

Paper: PMC4077829 (part 9 of 15)
